Paper: PMC9634371
Source: Rummagene, which extracts columns of genes from supplementary tables. Genes are given as human symbols even where the study used another organism, and not in the table's order.

Column: mmc2.xlsx-Table_S4-Table_S4_Results_from_Gene_Ontolgoy_and_ToppFunn_for_ASD-SVs_0_15_in_both_populations
Caption: Document S2. Tables S1–S6
Genes (1066): ORC5, SAMSN1, EYA3, ZNF565, CDC25A, ZNF471, MOXD1, PRSS38, LRRFIP1, ZNF17, PGR, PRR16, ELP1, COL9A1, PRSS8, ZNF208, AP3M1, PRKG1, LMF1, IP6K2, OR51B5, TMEM131, DLGAP2, PDE4B, SLC25A48, SMARCE1, PLCXD2, GATB, RAPGEF2, SSUH2, PLOD1, CR1L, SERPINI2, CCDC3, AFG2A, DHRS7C, ITPR1, IL22, DKKL1, GPC5, CLIP1, SYNE1, COQ3, RGS5, MPRIP, TCAF2, LRMDA, DAP3, LRP1B, GTF2E2, CD300LG, LMNTD1, TMEM141, GPATCH2, SLC1A4, LRRTM4, ANKRD7, CPLX1, SH3PXD2A, CYFIP2, NALF1, ROR1, SULT1C3, CXXC4, SLCO4C1, FAM3B, ODF2L, ZC3H11B, RPP30, KIF9, DZIP3, CES5A, IFT88, CDH15, SDHA, CDK12, KRAS, SMG7, NMBR, ITK, CDK18, TBC1D23, MEOX2, CIBAR2, TAF3, ZDHHC4, SNTG2, HGF, NVL, PACRG, TFCP2L1, ITGB3, SEMA4F, DNM1L, COBLL1, ANKS1B, DCLK1, CENPP, FMNL2, NRXN1, DPF3, BPIFC, DRC11, CETP, ABCA7, SLC26A3, VCL, TCEA1, KNDC1, DGKB, STK11, CPEB2, CRACR2A, C3orf22, CEP170, PDGFD, TMEM33, DRC7, ZNF773, SCAPER, LGR4, CYP2C8, CFAP298, CCDC15, MCF2L, BAIAP3, OSBPL8, CD86, ATL3, C12orf75, CMTM6, COPS6, ZNF770, MUC7, DENND4A, SULF2, DTNA, TYW1B, CNIH3, SEC61G, STEAP2, CAPRIN2, MCPH1, MAP9, SHISA6, VPS13B, MDGA2, PRDX2, PNPLA6, CLIP4, VEPH1, CACNA1A, TSNAX, EHD2, DCDC1, NIPBL, PCMT1, UGT2A1, PM20D1, BRWD1, EPB41L5, CACNA1I, RBMS3, RTN4RL2, FHDC1, EEPD1, ANXA13, PROM1, DAB1, ITGA6, FHAD1, CCDC146, TMEM163, OXR1, ATP10D, GNG7, TRPM3, OR2A5, TBXA2R, VAPB, PDE4C, MYO18A, TACC3, LILRB1, GNG12, CCDC181, FBXW7, COL6A1, ZBED4, ZFAND6, SCRG1, MICB, DHX15, ASTN2, PNPLA7, ACVR2A, BCAS4, PARVB, MACC1, DCC, GLUD1, MRGPRX4, ABR, FRMD1, H4C16, LARP1B, JAML, PTP4A3, STARD13, BAALC, CACNA1S, SYT9, SCN1A, UQCC1, GPR39, ZNF180, USP32, DES, PNISR, INVS, L3MBTL4, TRPC4, GPR158, TRIM35, PYROXD1, PI4KA, COP1, PEX5L, SCUBE1, POLB, MACROD2, KCNAB1, POU2F1, PTPRM, NPSR1, CRPPA, ATP2B2, SHANK2, ATRNL1, DYRK1A, PRKACB, ZNF280D, TELO2, NDUFA13, DPYD, SP2, H1-10, ASXL3, FAM177A1, PYGL, RPS16, GASK1B, TRHDE, SEMA3A, FRY, ANKRD30BL, ZNF804A, GRM6, CLU, REXO1, KIF1A, PLCB1, TET3, ITFG1, DPP10, ZNF527, TCAIM, NKAIN3, TMPRSS11D, KCNK9, MUC21, MAP3K20, OR1E2, ZNF536, CAMKK1, ACYP2, EPHA3, NEGR1, CCDC169, GON4L, MKNK2, CENATAC, SLC35G2, SEPTIN14, STK10, SOX5, DENND1A, TRAPPC4, GRIK2, PCDH9, MSI2, LRFN5, PHF21B, MTTP, MMP16, PCDHA1, ZNF519, NF1, QPCTL, TRIM40, KIF13A, USP49, MTR, MAN1A2, KIF6, ASTL, ERCC8, AFAP1, NDUFA10, CDC42SE2, KCNJ3, PLXNA1, DDX43, TSHZ2, CHD1, IKZF2, CADPS, STXBP1, CHST13, B3GNT3, UNC13C, MECOM, THEMIS, MGAT4A, MAGI2, TIAM1, MYO16, CFAP418, DYNC2H1, CDC23, KIAA1217, RYR2, HOMER3, ANO6, HSCB, EML1, STXBP6, TTC33, CYP1B1, TENM3, ZFYVE28, ALDOB, CUBN, TMPRSS13, RHOH, PDE4A, PTPN9, GUCY1A1, METAP1D, KDM4C, TRIM50, SLC45A1, BIRC7, E2F7, KIFAP3, FRK, ZFHX4, GSK3B, TTC28, CCT2, PIP5K1C, ZNF148, RABGEF1, XPR1, PTPRG, PTK7, XRN1, INPP4B, DNHD1, MRPS30, PELI2, DNAH1, NUP93, TRAT1, DEAF1, GNA14, SPATA6, TSG101, SYT1, UGT1A8, PKP2, ZNF215, PCLO, PLD1, BCAS3, ERP44, NKAIN2, NALCN, RNF111, DMPK, SLC24A2, ZDHHC17, ADARB2, KASH5, TF, RAB11B, PTAFR, SLX9, TP73, AKR1C3, DAW1, SPOCK3, ANTXRL, PDE3A, CBX1, FGF14, VPS26A, MYO7A, LONP1, ST3GAL5, IARS2, SPIRE1, SIMC1, LAMA5, MEIOSIN, OR8K3, PUM2, TPRG1, UVRAG, SLC25A17, BET1, CAPN12, RGS22, ZPBP, ZNF117, NFATC2, PRMT2, ADAMTS7, PLA2G6, MAK, LHFPL2, LYPD5, WFDC8, CTNND2, JAK2, BRF1, RFX1, ACOT13, BOLL, TTBK1, MFN1, CNTN5, CFAP54, TMEM74, AKAP6, BLOC1S5, SCLT1, WDR19, LDB2, DKK3, ABCB1, ORC4, CDK19, HDAC4, NUBP1, FEZ1, GOLGA6L2, G3BP2, MYLK, ST7, WIZ, SNAP29, LPP, HNRNPK, ANO4, PCDH15, CYP2B6, SEMA3E, WWOX, ZNF501, TCF7L2, CCDC7, LYZ, ANKRD27, PPP1R16B, CNRIP1, SLC35E4, PRKN, CYYR1, MMRN2, MCTP1, AJAP1, DPH6, UNC5C, DGKI, EXOC1, TBC1D22A, ABCF3, ARMC3, TBC1D32, SLC14A2, KSR2, ELMO1, GRID1, PLCB3, ARID4A, TINAG, SPAG16, TOX3, TAOK3, REV3L, SYMPK, CAV3, CNNM2, SPHKAP, NNT, TGS1, CCL13, RNF13, ACTN2, GARIN1A, AK7, PLEKHG1, SCG3, GALK2, CRY2, TLK2, GPR141, KATNIP, TMOD1, ARID2, FAM20B, SRPK2, IL18RAP, ANXA2, ESR1, SLC67A1, CYS1, ADGRB3, ANKDD1A, PLCG2, GABRB1, UPF2, ACLY, ANKRD45, NOCT, RBFOX1, CYP7B1, ELAPOR1, SYDE1, PLXNA4, PRDM16, TMEM259, SSTR5, ZNF609, COG5, KCNB2, SELPLG, CDH18, TCERG1, ZSWIM6, CD84, LZTS1, IQCN, GRIP2, SLC9A3, RALGAPA1, RNF121, FRMD4A, CDH17, CELF2, NTM, ERO1A, ANKRD18B, PRKD1, DIO2, SVIL, PAK2, MAPRE2, XRCC4, TMPRSS11F, ZNF175, KAZN, MORN1, SLC35E2B, RERGL, PTPRN2, CCDC93, DNM3, PPM1E, RC3H1, TRUB2, PGGT1B, SEL1L3, TAFA2, SLC25A31, HBS1L, LDAH, EPHA5, MRPL1, TUBD1, LRP5, SORCS2, TEK, KIAA0825, PRXL2A, ARHGAP39, HECW1, BTBD10, KCNE1, GPAT3, SPRR2D, UMAD1, TCF12, GRIN3A, PDE1C, TDRD5, CNEP1R1, ITGAL, CLASRP, FAM228B, ELL, SNCA, MBD5, ZDHHC21, ITSN1, GABRA2, PC, PLEC, CCBE1, NTNG1, ALKBH8, SHC3, MYEOV, NRXN3, BNC2, METTL1, RSRC2, SENP2, SNAP91, ARHGAP15, ABCA13, STK39, PAOX, CPVL, LRRC20, NACA, IDNK, ELF1, ATP7B, SLC27A6, FCAR, HMCN2, GABBR2, ACADS, SRRM1, WDR27, REG4, TCERG1L, PRR29, PGM5, SUDS3, LMO3, ERBB4, SLA2, ZFPM2, TTN, PCNX2, SDK1, TMEM254, DNMBP, ACAP1, SLC3A2, ARMH4, ZNF804B, ANO3, CHST11, EYS, BSG, REPS1, MMP15, MROH5, SBNO2, ADGRL3, CSF2RB, TBC1D5, TRPC6, ZGPAT, SEMA3F, SPDYE4, OPA1, PHACTR1, IGF2BP2, NR2C2, PAK5, MCM4, CHMP3, ZNF638, KDM4B, ERO1B, ZPLD1, PHLPP2, TANGO6, CERS1, PSMD14, WDPCP, REL, XPO1, FRMD4B, SERPINI1, BMF, SEPTIN2, MAN1A1, MARCHF5, HKDC1, PI4K2A, SRP54, DENND1B, UBASH3A, KLF12, MYO9A, RNF150, TTLL11, ADAM18, ADI1, DNAH5, TRAP1, LAMA2, PLCB4, MRE11, IKZF1, PLSCR4, RBM25, PPP2R5D, HEXD, LRP8, FXYD7, ACER2, SLC6A20, GALM, ADAMTSL3, FBXW2, ACSL3, GRIK1, FRMD3, TUBB6, IFI16, GRK5, KLHL20, PTN, HYCC2, DDR1, LSAMP, SHROOM3, SIPA1L3, LMCD1, TOM1L2, THAP12, CCDC171, CACNA2D3, ANKRD28, FXYD6, ATP5PO, COMMD6, CENPX, PPARG, KCNMB4, KALRN, PKHD1, LPAR1, BRINP3, BTBD9, IPO8, CAT, WRAP73, CCN3, TMEM114, TM4SF19, GRM7, SLC39A11, ZNF581, CDC14A, PCDH7, SLC38A12, PECR, GLRA3, PPP4R3B, FAM135B, CSF1R, PTPRT, CNST, FARSB, GRM5, NEK11, MYOM2, EFNA5, PGGHG, RNF43, TRAPPC9, RMDN1, SOX13, NACC1, DSCAM, DRAM1, MEF2C, SCNN1A, CDK14, POLL, ANXA10, CAND2, XRCC5, ITPR2, PLOD3, AHNAK, EIF4G3, MPV17L, ARID3A, SYNPR, LEKR1, C4orf46, ITGA11, RNF182, TUT4, ELOF1, HSF2, FHOD3, ATE1, MGST3, DLGAP1, CFAP299, FRS2, MON2, CNGB1, OPCML, RAD21L1, NLRP4, TNFRSF10B, HERC1, FHIT, PIAS2, CNTNAP2, HAND2, RNF175, ABI3BP, MMP20, MAP3K6, RNH1, ABCC2, PAXIP1, FSTL5, TMPRSS6, OPN5, STK3, COL23A1, MSRB3, GPR85, ZKSCAN7, GALNTL6, AP4B1, FTCDNL1, IYD, LIN54, PRKAG2, TSBP1, BCAT1, C6orf89, SLC24A4, FBXL16, PTPRD, CFAP221, EVA1C, NLGN1, FAM227B, MTMR3, C1QTNF7, DCP2, GPC6, NRG1, CERS6, NOL11, FBXL5, OCA2, TJP2, RTP4, TMTC2, PRCP, PLEKHA3, EAF2, ARHGEF10L, ADK, CNGA3, FAM185A, SERPINB8, ARHGEF28, ATXN7L1, RILPL2, SCN2A, INTS8, PGBD1, SLIT3, SAXO1, ZNF736, CD300A, B4GALT1, AOPEP, ART3, FANCC, LRRC63, TET1, DGKH, MYRFL, DNAH14, DCUN1D1, TMEM260, HMCN1, NEUROD4, GBF1, SASH1, FOXP1, NME5, SMG8, HAGHL, PIGK, SGCB, MTHFD1L, HDAC9, FSD1L, DNAJC1, RPN1, HSPA4L, MARCHF1, KTN1, RAB11FIP4, ZNF566, USP22, ADAMTS9, VAC14, GCOM1, SEC24B, TSACC, LMLN, FOLH1, SHTN1, ZNF451, SLC38A11, ANK2, SPINK1, SLC36A1, GPR146, TMCO4, GPHN, NAV1, EXOSC1, BICDL1, DIS3, SLC4A8, BCAM, CUL2, OGDH, MEF2A, CDH13, PARP8, SLC41A2, PPP6R3, VTI1A, GABRG3, RIGI, RALYL, SENP8, PANK4, BCAP29, GRM8, TYW1, NME7, PLEKHH2, C11orf42, RBM27, C11orf65, TEP1, CWF19L2, NOL4, SLC40A1, CNTN3, IQCJ, MAPK6, RBPMS2, KCNH1, TAOK1, FARS2, NEB, RDH8, CDH12, CAMK1D, RELN, DLG2, PLXDC2, TECRL, HEATR3, STXBP5, PATE1, HM13, IL17RE, HTN1, AOX1, ADAMTS18, PTCHD3, SLC30A5, MSC, USP36, NFAT5, ACTG2, LY86, TLL1, KDM1B, GAS2L3, CADM1, INSR, USP13, TOLLIP, VEGFC, C21orf58, INPP5B, CAMTA1, PIGG, SORCS3, CUEDC1, ASXL1, PPA2, ERC2, CLXN, POC5, SLC17A9, CLEC2A, LRRIQ4, CACNA2D1, RGS6, P2RY12, SPECC1L, SNTA1, NCAM2, IL1RAP, SLC22A3, MED13L, RIMS2, USP30, IBA57, ITPK1, PRICKLE1, PIEZO2, AKAP9, CREBRF, NOX4, TLE1, NOL10, THOP1, JAKMIP3, SPATA13, APIP, CNBD1, CEP350, IGF1R, MYO18B, ACAP2, DMRT1, DSC3, PTPRC, STK31, MIA2, ATP10A, NUP214, CHST9, TRIM59, PMAIP1, PPARD, PAPLN, EEF2K

Column: mmc2.xlsx-Table_S5-ASD-SV_genes_linked_to_dendritic_spinogenesis
Caption: Document S2. Tables S1–S6
Genes (96): SGCD, SYNE2, ARHGAP32, DVL3, SRGAP3, FMN1, BAIAP2, MYO1D, TAOK1, ZMYND8, EPB41L2, CTTN, KALRN, FRMD3, THSD7A, KCNE1, FHOD3, PREX2, RYR2, SEPTIN14, KLHL1, KCNJ3, EEF2K, MYO18B, ANK2, ABLIM2, CYFIP2, KANK1, MFN1, LPAR1, FGF12, SYNGAP1, DLC1, TMOD1, HAP1, CXADR, PARVB, CAMK2D, LRP8, CAPRIN2, SORBS2, ABR, DOCK2, ELMO1, SHANK2, EPHB1, ARHGAP24, SHROOM3, LDB3, PLEKHH2, PGM5, FARP1, RYR3, MEF2A, DAB1, MYO9A, MYO16, MKLN1, RELN, DIAPH1, FMNL2, PTPRT, DAAM1, DSCAM, MYOM2, NEB, SEMA3E, ADD1, CACNA2D1, MYO7A, KRAS, SPIRE1, RAC1, KASH5, DCLK1, AUTS2, PPP1R9A, NRG1, THSD7B, CPEB3, TF, PALLD, SNTA1, SPIRE2, MYO3A, DIAPH3, SEMA3A, ANTXR1, MYO10, CACNA1A, TIAM1, TJP1, ACAP2, ARHGEF28, KCNQ1, ARHGAP15

Column: mmc2.xlsx-Table_S6-Table_S6_ASD-SV_genes_linked_to_glutamate_signaling
Caption: Document S2. Tables S1–S6
Genes (113): GRIN2C, GRM1, ARHGAP21, CACNG5, SIPA1L1, PDZD2, DVL1, GRID1, ARHGEF12, TJP3, APP, SNTG1, TIAM1, AHNAK, CACNG3, GRIN2A, SHANK1, SNTG2, SHISA6, GSG1L, USH1C, PTPN3, GRIN3B, GRIA1, MAGI1, DLG2, GRM2, SYNPO2, FRMPD2, PDZRN4, GRM6, MAGI3, PDLIM1, WHRN, SIPA1L2, MAST4, GRIN2D, TRPC4, IL16, GOPC, GRIN2B, ARHGEF11, PDZD8, RIMS1, PDZRN3, LNX2, PRX, CARD11, GRIK4, DVL3, PDLIM5, GRIA4, MAGI2, NETO1, MPDZ, GRIP1, DLG1, SNX27, SIPA1L3, APBA1, CNIH3, RHPN1, CACNG2, SNTB1, LIN7A, GLUD1, NOS1, CARD14, RGS12, TIAM2, AHNAK2, MPP2, GRIN3A, TJP1, GRIK3, GRM7, RAPGEF2, SYNPO2L, GRIA3, MYO18A, GRM4, GRIP2, GRIA2, PTPN4, PTPN13, PPP1R9A, GRIN1, GRID2, GRIK5, GRM5, GRM3, CNKSR3, APBA2, GRIK1, GRIK2, SCRIB, LDB3, SHROOM3, GRM8, HTRA3, RIMS2, SHANK2, STXBP4, PARD3, CARD10, LIMK2, MPP7, PDLIM2, SNTA1, SDCBP2, KALRN, GIPC2, NHERF4

Column: mmc2.xlsx-Table_S6-Unnamed_2
Caption: Document S2. Tables S1–S6
Genes (16): GRID2, GRIN3A, GRIA3, GRIA2, GRIN1, DLG2, GRIA1, GRIN2B, GRIN2D, GRIN3B, GRIA4, GRIN2C, GRID1, GRIK4, GRIN2A, GRIK5
